Paper: PMC11862117
Gene lists read by software from the paper's tables and supplementary files (Rummagene). Names were converted to human gene symbols, whatever the organism studied; row order is not kept.

Column: 41467_2025_57123_MOESM1_ESM.pdf-45-Unnamed_0
Genes (13): MANEA, NME1, CYP2J2, PAK1, ZNRD2, FCER1G, EEF1E1, CFAP36, GZMB, FAIM, PRF1, GPR18, HSCB

Column: 41467_2025_57123_MOESM4_ESM.xlsx-Figure_6-Unnamed_1
Genes (49): CSF2, TNFSF10, CXCL1, CCL5, NGF, VEGFA, LTA, HGF, CSF3, CCL11, KITLG, CXCL10, CCL7, IL7, IL10, IL18, CCL2, PDGFB, ACTB, IFNA2, IL2, MIF, LIF, IFNG, IL2RA, IL13, IL5, CXCL12, FGF2, IL17A, CCL27, IL1B, IL15, CCL4, IL4, IL3, IL1RN, IL9, CCL3, CSF1, IL12A, IL1A, IL12B, CXCL8, IL16, CXCL9, IL6, TNF, CLEC11A
